Paper: PMC9519904
Source: Rummagene, which extracts columns of genes from supplementary tables. Genes are given as human symbols even where the study used another organism, and not in the table's order.

Column: 41416_2022_1902_MOESM1_ESM.docx-1-LHX2
Caption: The experiment was performed in triplicate and the relative expression was calculated with the **2**  Supplementary data
Genes (8): SOX9, LHX2, AXIN2, MT-CO2, FGF1, TWIST1, ZEB1, CD44
